Paper: PMC12809157
Source: Rummagene, which extracts columns of genes from supplementary tables. Genes are given as human symbols even where the study used another organism, and not in the table's order.

Column: wjcc-14-1-111246.nxml-Table_1-Candidate_gene
Genes (11): NR1I2, IRF7, KLHDC8B, PAX5, GATA3, POLR1A, EEF2KMT, KDR, POT1, ACAN, DICER1
